Gene lists read by software from the paper's tables and supplementary files (Rummagene). Names were converted to human gene symbols, whatever the organism studied; row order is not kept.

Genes (783): ACAD9 POLR3K CAPN5 NDUFAF8 RAD9A MED12 ACAP3 SELPLG PCED1A ZNF511 SMPD2 SCARF2 PCNX3 RPL15 TMEM175 ARMCX5 LIG1 FAAH ELMO1 DEXI HOXB7 MEIS3 WWP2 COPS9 LGR4 CXXC5 RRP1B FAM204A RRP1 GTF3C5 WDR12 NDUFA2 TRMT1L VMA21 DEF8 IMPDH2 RAB29 PGGHG CPNE9 CHCHD10 LAYN SARS2 IKBKG CFAP69 RFLNA PTGES ERH SYNE1 TOMM5 AGFG2 PI4KA RPS27 DDX23 MRPS16 DTX3 FCGR1A FTL ENPP5 REEP2 AMOTL2 CMYA5 PANK4 ALG3 SCAND1 VDAC2 MT-ND6 SNRPD2 TOMM22 ULK3 ZGRF1 EDN1 NQO2 HOXB5 CHD8 INPP1 PSMD3 GCNT4 RPS27L RBM18 CXXC1 E4F1 DIDO1 PHF8 FLT3LG POMP ATG16L1 TRMT2A TOMM6 HMGXB4 RP9 PPP1R9B VARS2 NACA METTL17 TOP3B COX5A MCAT PSME2 ANAPC16 ATP8B2 MRPL12 ALG12 CROCC LRSAM1 SNX11 PCDH1 CTTNBP2NL ZNF366 FAM193B PROCA1 PLXNA2 ADAMTS4 TBC1D10B TUBGCP6 RSRC2 GSDMD KMT2D SFI1 CREG1 ZNF394 GPSM1 DKC1 CAMTA2 CHAF1A NR5A2 MEF2B FBXL8 AHR FAM110A PARVB CNTROB UBL4A DTX1 FRMD8 WHAMM WDR97 SETD1A KCTD11 RUNX1T1 CDK5 LDB1 TNIP1 EHMT2 PLXNB2 APOLD1 SAP18 GIPC1 CCDC85C SMDT1 BAZ1B KAT5 SELENOF PDCD5 ZNF787 USP19 NOSIP PHPT1 ZNF470 TRAPPC5 FHL3 DBNL IDH3G BMP1 WDR89 SERF2 SNU13 CCN2 MADD HINT2 PPP6R1 TIPE2 WDR43 TIMM8B TIMCC MCOLN1 EDF1 SAMD12 LSM10 POLR2I FUNDC2 IRF9 MTHFSD VSIG2 METTL23 VAV1 PSENEN PNPLA6 RBM10 ZMYM3 GUCY1B1 ARHGAP27 CALM3 POLR1F TAF1A ROBO4 FARSA RASIP1 DOHH PTGER3 CPXM1 SYT7 ANKRD26 DYNC2I1 AP1G2 CCDC188 CUL9 DDT UROD LAPTM5 VDAC3 ANAPC2 RAB7B ELOC CNIH1 JAGN1 AGER ZNF358 ARHGEF17 ATP10A RNPEP SUCNR1 EMP3 DIMT1 ZKSCAN5 SIX5 NDUFB11 UNC13D GAS2L1 TOP3A SNAPC4 RPS26 NOP9 TRMT10B EPS8L2 SMO NUP205 SEPTIN5 CTR9 HTATIP2 PLEKHH3 HIRIP3 STK17B INTS1 FANCE USF2 REL BTC ARHGAP29 ZC3H13 TUBB6 SYNGR2 TBC1D17 SUPT5H ZNF408 MYO1G SPG11 FCSK STK26 COL12A1 UQCR11 CNPY3 OFD1 ADGRL1 KCNK3 ANAPC15 GAK SLC17A9 TP53INP1 GLB1L MTA2 D2HGDH TMA7 TMEM236 EP300 GRP CDK3 LSP1 TRAF1 RHOT2 CAD FKBP1A ZNF362 MAN2C1 INTS11 IGHMBP2 TSLIG1 MISP3 NAPRT PFDN6 MCF2L SEC24C PLD3 KLHDC4 PKN3 ATP5F1E NOL3 LSMEM1 UROS EVI2A ATP5MC1 ABCB6 SPR IL33 AARS2 PPCS MIMS2 TNFRSF4 COX7A2 LGI4 ATP5MG ECSCR COA6 CNOT12 WDR77 RHBDD3 CPAP NOAZFP DENND2A ZDHHC7 WBP4 RNF123 PIGC VPS52 SMG9 TAF1C NADSYN1 NDOR1 CABIN1 LRRC24 DPP7 TMEM63A SBNO2 GANAB OAZ1 RGL2 EIF3F RFXANK GTF2H5 MGRN1 PFDN5 TMEM44 WDR13 SH2D3C TMEM184B MMP19 USP20 RPL26 MED25 ABCC3 SAP30 GLIS2 PSMB3 OSBPL7 EIF2B5 MUS81 TCIRG1 IGF2 SEMA4C LZTS1 LMF2 RPL27 MAT2B HAUS5 RAB3D PLXNC1 HAGH CEP104 GMEB1 FAM89B ZNF444 PPP1R15A SEMA4A QTRT1 TBX2 NUF2 HEXIM2 ATP13A2 ITSN2 ENOSF1 GMEB2 GNAT1 LAMB3 SMPD4 NYNRIN GGH ANKS3 ECM2 TAMM41 EHBP1L1 COQ4 MAGEH1 SPATA20 POLR2J DOK2 ARAP3 MAP1LC3B FBLIM1 FRA10AC1 SFSWAP CEP250 MATK ANXA11 UQCRH S100G UQCC5 TBL3 RANBP6 CWC22 AMT TEP1 COX7A2L CCDC77 HCRTR1 TRRAP NDUFC2 FAM234A FILIP1 ISCU EXTL2 ADCK5 SYAP1 KCNB2 VCAN ECM1 ISG15 FYRD1 HSF4 CLCF1 RIPOR2 OPRL1 TMEM214 ZNRD2 FOLR2 LZTR1 MINDY1 ZNF236 CP TECR ABCA5 ZMYND19 BOP1 PEX6 UBL5 SREBF2 CYTH4 TSPAN4 ADM DHRS1 CDK10 ATXN7L3 IQANK1 SERTAD1 IQCE CUL7 SUGP1 KDELR2 ST6GALNAC2 RTEL1 GMPPA SLC6A4 NAGA USF1 PAQR6 ZFP37 IMPDH1 ITIH4 SLC29A3 CD5L WDR24 LDHA RPL39 ZNHIT2 AHNAK2 DUSP28 MED24 MAPK11 ZDHHC1 PPP2R5D SRRT GPS1 BOLA3 DENND6B DGCR8 SELENOO DLL1 TTLL7 THBS3 ADGRD1 TMEM141 KCTD14 RPS6KB2 DAZAP1 SMPD3 SNRNP48 RAD51D HECTD3 UNC5B ADORA2B HYPK PTPN23 RASA3 ZNF318 SRSF9 TRIM45 INPP5D BRD4 AP4B1 POLD1 TNFRSF1B CPSF1 DBNDD2 C1QB PNPO HK3 SLC68A1 TRMT44 COX5B CUTA WDR81 PLEC DMPK NDUFB3 PIDD1 CISH DBP BMS1 NR1H3 HDAC6 CCDC68 UBXN11 CHIC1 SELENOK ENGASE FIZ1 PDZD11 KRTCAP2 BTF3 KDM5B HPS1 ADCY4 COX17 GNB3 IDO1 ZNF605 BUD13 USP36 ANKZF1 FBP1 NCDN DEDD2 EPHB4 PHF2 XPC KCNH1 TAF3 MTHFR EGLN2 SFXN2 ELN RPL12 CAPS DHX30 KLHL17 CCAR2 CLCN7 ROGDI MRPL34 SSR2 ADCY5 RPS15A PLXDC1 NDUFA3 NR4A1 COX8A ROMO1 SLC60A1 PSMB5 SSR4 CREB3L1 PARP10 MBD3 DENND4B APOA1 KDR LTBP1 RIN3 SAP30BP BRF1 COX6B1 ELOB RNF126 BCL3 FAHD1 EFNB1 KRABD2 PCBP4 ATN1 FGD2 PLPP5 CCN3 TAMALIN NDUFB9 NINJ1 MAP1A MRC2 TIMM13 VASH1 NT5E ATP5F1D NDUFAB1 NDUFB5 XTBD1 NDUFA1 SNAPC5 ITGA2B CENPM RAD52 ZNF653 ZNF414 UBFD1 CDK2AP2 CDH5 JADE2 NDUFS5 NOC2L ANKRD29 MICOS13 AOC1 DDX55 CHEK1 HIGD2A PLEKHG1 MYO9B TRIB2 RPS16 PAPSS2 CHERP MYO18A MIB2 NUMA1 DGCR2 NDUFA7 SORBS3 LYRM2 LMBR1L NDUFB8 ALKBH6 WDR83 CRYAB PSMB6 SHPK NAPA PACSIN3 ARHGAP28 LGALS9 MRPS17 PLK1 NDUFA5 DOCK6 ENG GRAMD1A SUMO2 ASL SEMA6A HSPA12B XAB2 STAB1 BBLN SNAI2 RPL24 CHD3 NAP1L1 ERCC1 IL7R DPY30 PSMG4 SNRPD1 KCNK6 DOCK2 SLC6A9 RABL6 ADPRM MRPS22 ATG2A SPNS1 DBF4 NDUFA8 TAL1 DVL1 FAR2 NISCH LHX6 IFI44L EMC6 SLC22A17 SLC11A1 CCNG1 PRPF40B VPS9D1 RASGRP4 PES1 SRD5A3 MIEN1 ADAMTSL5 USP4 PPIL2 BRAT1 MTFMT SMIM20 PDK3 UPF3A DDX41 ARL11 MRPL11 RRP12 PLAU PTH1R PRRG2 HINFP IFFO1 STX10 UQCR10 RBFA AKAP8 UQCRQ REEP4 POMT1 JAK3 PPP1R16A DYNLRB1 S100B PER2 GPS2 PYGL ENO3 PPRC1 SLC43A1 BRD3 NIN PGRMC1 MIDN DHX37 H2AC6 MPHOSPH9 GFPT2 TRPM4 SYMPK DBI TPRA1 NDUFB10 COA3 UCHL1 ACSL6 MVP POMGNT1 AGRN FBXW5 NOS3 EFS PLCG1 POMC MILR1 EBF4 CENPT TMEM187 ADA MED28 VKORC1 NDUFA11 COXFA4 RPL7 CCS SLC25A19 GRIPAP1 MNMIP1 ITGA10 ARFGAP1 ZNF518A ZGPAT UBE2A CLDN5 SLIRP ATP5MF
Column: 40104_2025_1265_MOESM1_ESM.xlsx-AD1vAD2_AD3_DEG-Unnamed_0

Genes (1113): USP19 DGKA CD14 ATP13A2 ZFP36L2 MKI67 PIK3R3 C4A ECSCR TMEM184B PDE7B PCDH18 CLHC1 ANKRD29 SLC61A1 APEX2 LAMA2 FN1 LGR4 IRF9 DAPP1 DENND3 TAF1C CD99 MCUB SEMA6D PRKAR1B OLFML3 BNC2 MRPL24 DENND1C UCHL1 CTSZ ZDHHC2 DYNLRB1 ADCK5 AOC1 PARP14 EFHD1 IL6R CDH11 KCNH1 CBLB PIM1 CCDC188 DNAJC5 JAZF1 NKG7 ALOX5 MTERF4 SGTA MMP15 SLC25A17 MAP4K2 ANKS3 WWP2 ADSS2 GAS6 LDHA MTCL2 CAMK2N1 LNX1 LMO2 ITPKB RAD23A TNS3 GJA1 CENPB CLDN12 THBS2 GDPD3 STXBP1 MEA1 ADIPOQ FXYD5 ST3GAL4 RIN3 P3H3 RFLNA RAP2B FRMD4B TAMM41 RABL6 PSTPIP2 WHAMM UBN1 ABR INPP5D NPC2 SLC25A33 PHETA2 APBB1 ASCC1 ME1 PTK2B DPT MEIOB PLEKHG5 RAD51D VPS37D C2 KLHL11 ADGRE5 DCN PDE3B ASB6 TUBA1B DOK5 SYNE2 DNM3 ELMO1 AQP3 EFNB1 JAK3 ABCC3 FCGRT ARHGAP29 CTTNBP2NL SLIT3 NOTCH1 GPS1 PTPRF ADAMTSL5 B3GNT2 CREB5 UQCRB TMEM204 FUNDC1 TKFC DENND2B ENG PLXDC2 RASSF3 ADAMTSL3 HPS1 STARD5 IRF5 FCN1 EMP2 ARHGAP27 DCAF15 MSR1 PFKP CENPM ACBD4 TMEM44 HGF LFNG HPGD MED28 ACVR1C ATP9A ZC3H13 EPHB4 SMO POLQ TFEC HEBP1 POGLUT1 TSPAN6 SCARA5 SPRY1 TAL1 PLXNB2 KCTD20 PDK3 EEIG2 HOXB8 ALDH1L2 CLDN15 ZNF746 JAM2 GRK4 SMPD3 PTGER4 XYLT1 GFPT2 TTPA SRD5A3 STK10 LTBR TAP1 SCARB1 SLC29A3 TIMELESS ABLIM1 TTLL7 CYBA BCAM DENND4B HIRIP3 EIF5A ST6GAL1 MTIF3 C1QB DLG3 CHL1 SH2D3C SHE FGF2 RND3 TEP1 MEF2C CHMP5 LAPTM5 IL4R CD55 NHERF2 ITM2C SLC60A1 CENPF REEP4 MAPK11 TCF15 LMO7 LPCAT4 MNMIP1 CC2D2A FCSK TCF4 MAMDC2 CCDC97 ATF3 HTRA1 TIMM9 PCOLCE2 GPX3 PPFIBP2 PDGFRA PPM1L ADGRF5 CFP UNC5B SHTN1 DVL1 ABRACL RAB13 ADM MRGPRF DQX1 DIPK2B PML DOT1L TUBGCP6 ITGA5 CRACD MCM10 PFKFB1 BIN2 GFOD2 CASP2 PYGL VEGFD MYH10 CFH CEP250 NCF2 ATP1B3 UST RAPGEF1 GLIS2 TAGLN2 ZNF575 ATP8B4 HECTD2 ERG CACFD1 CACNB3 ZPR1 MIS12 WDR17 CDC42EP5 GNAI1 SELPLG NDUFA9 ALCAM CLDN5 ID3 SRF IMPA2 DLC1 STK38 ZFP37 MED10 CPT2 UBFD1 PDLIM1 APOD HOXB7 KANK3 RFK AGO4 NCKAP5L TECR APOLD1 DHRS3 PPP1CA COQ4 RHOC KIF1C ERAP1 EPB41L3 FDFT1 NOB1 ARHGAP25 ARHGAP6 IL33 ANXA1 MYOF MRPL12 POLR2H UBTF VWA5A TNFRSF25 RMI1 PLEKHO2 EHD4 BCKDK EBI3 MAN1C1 NELFE ARHGEF25 SPIRE2 GRAMD1C SLC29A1 FBP1 MAN2C1 PPP1R15A REM1 OGN CLMP PROS1 SYK FANCE ENPP1 CHST1 FAM222B TRAF1 STAM CHST7 RARRES1 CIP2A PGK1 CAPN1 MYO18A DTX1 NDUFA2 SLC41A2 ENO3 GATA2 ARHGAP15 SLC6A4 CD200 EXO5 ARHGEF1 AIF1L ABCD4 DYNLL1 STAT6 TAMALIN MADD PTPRB TCEAL9 GNG11 SLC7A8 DBF4 PTPN13 FKBP7 LIMS2 VSIG2 NDUFA3 CD3E RASGRP4 CD5L RAI14 ROM1 MYLK3 MYLIP ZNF286A KLHL25 ARHGAP26 IGF2 PURG ABHD17C TMEM222 KDR PLK2 PLXNA2 FYB2 MIDN C1QTNF1 HCCS RBM15B DUSP15 FBL MED25 DIMT1 HACD4 RAB35 RUNX1T1 DHRS1 CDH5 TMEM62 ITPRIP CALM3 C3 SNAPC5 GCNT1 EFNA5 DTX3L CDC42EP2 LZTR1 GNG10 ADIPOR2 MYO10 PDE2A GUCY1B1 LY9 PSME1 INKA1 DOCK10 VPS9D1 THSD1 PAWR ATP2A3 MTMR11 MMP19 PPRC1 SLC25A5 FLVCR2 DNASE1L1 STK26 JAM3 CYP4V2 ACSL1 SEPTIN5 MAP2K3 XKR8 ARHGDIB DBNDD2 ROBO4 AHDC1 HP BTNL9 C7 ZNF366 CEP170B PPARGC1A SLC39A8 ROGDI ELF4 CD68 PSTPIP1 CD53 NAV3 CLEC12A CCT3 ANGPTL2 EPSTI1 NOS3 PLEKHO1 CDC37 RAD1 NFKBIZ ZNF471 LZTS1 SARS2 IRF2 CCL2 MFAP4 DMAC2L CD300A MFAP5 ABCA5 CCZ1 MVK KIF9 PACSIN2 SERPING1 MAMSTR NR5A2 BCAR3 SEC14L1 PECAM1 EMP3 FYB1 CHMP2A GOLM1 CREB3L2 FOS TWF2 FKBP8 PPP1R16B CCDC22 BMP1 ITGAM PTGDR LHX6 KITLG IL27RA MRPS28 NIBAN1 ZDHHC12 MBD4 HIVEP2 LRMDA ASRGL1 IFIT3 APP NT5E ADGRG1 GPC6 CEP57 LAYN MFAP2 LRRK1 ST8SIA4 ADGRL4 DNAJB11 EDNRA INPP1 PAPSS2 KAT5 CLEC3B RPL29 RAB31 TRMT2A STXBP6 ARHGAP31 SUCNR1 CCDC86 SOX17 PLTP VWF ETS1 PLAU TBL3 WDR44 PLCB2 DUT LMCD1 PCDH7 EBF4 RHBDF2 FIGN TEPSIN ABI3 TRPM4 PIK3R5 PRR5L PLCB4 POLR1E NCBP3 NR1H3 ANKRD50 HACD2 LTBP1 PDE12 NDOR1 ALKBH6 GLO1 RASSF1 SH3TC1 ECM2 RASIP1 OLFML2B EMCN FLT1 PRAG1 TRIB2 PCDH1 PSMB9 XAF1 AP5B1 IFI30 PDGFB RILPL2 HDAC7 ETFBKMT HAUS8 FAT4 CYP26B1 USP54 PKP4 MECOM ANAPC11 TRPS1 STIMATE DAAM2 HSPA1A AQP1 DTX2 VPS36 KCNK3 FRMD4A UBE2L6 ARHGAP28 GYG1 RPUSD1 BAZ1A CTNNAL1 AHR CDC42EP3 HERC6 GHR SHMT2 CSK TMOD1 SET SVEP1 PPP1R11 SEPTIN4 SHPK AKAP10 HPRT1 ADGRD1 ROBO1 SEC24C RAB3D LAT2 GTF3C5 SLC25A13 WWP1 SMG9 RBM43 FBXW5 LPCAT1 PRELID3A ITGA10 KANK1 STIP1 NR2F2 DAPK1 PCNX3 ST3GAL5 TGFB1I1 OAZ1 CAD MYL12B FRMD8 ARHGEF2 FBN1 TANC1 CNTN3 IRF1 PLXDC1 DISC1 REL COL6A3 PRRX2 CSF1R KLF4 EFEMP1 PKN3 ACSL6 TRMT1L ISYNA1 ADGB CPSF2 NOSIP GMFG SP110 CLIC1 FLT3LG RGS1 PRPS1 GFRA2 DDX41 ANKRD27 CR2 DDR2 KCTD11 ITGAL KCNB2 TP53BP2 WDR97 CASP4 SCIN VPS33B CD320 GAS2L1 MYH9 SLC25A30 PEAR1 MYO1F SLC6A6 STEAP3 PLSCR2 SLC1A3 STX3 CD163 RNF180 THBS3 LGI4 PPP6R1 MBOAT1 FOXS1 MID1IP1 ADA CLIP3 THY1 GHDC ARHGEF17 POLR2G ISG15 MPV17 DOCK4 PRRG2 CFB CD34 GMIP VSIG4 GATA3 IGF1R TENM4 DTX4 TMEM200B FBLN5 PNPO COX17 RCC2 RBFA SLC35F6 VPS52 ELK3 TNFRSF1B B3GLCT CYYR1 JDP2 PYROXD2 CD93 FBLIM1 RPS6KB2 ENPEP MYOC PTH1R EPS8L2 SLC37A2 PTPRJ GDA ADPRM FAP DLL1 ARRB2 SEMA6A CD86 GIPC2 NHERF1 ZNF394 COL1A2 FILIP1 PRKCH CLEC14A PRIMPOL STK39 CD200R1L ABHD6 STAC3 SLC35D2 CXCL3 RCN3 DCHS1 PREX2 DENND6B RAB32 LCP2 HEXIM2 FILIP1L PTAFR SOX6 TUBB6 PLAUR ELOVL6 UTP18 CD300LG NOTCH3 SPI1 UBTD1 PRPF40B PARP9 B4GALT5 LIN7A DHX58 GUCY1A1 LRRC57 KCTD14 CAVIN1 CCND1 LTBP4 CCSAP PPIL2 CDKN2D AEBP1 PAK1 RAB29 PREX1 HNMT BAX SLC4A2 FSCN1 EHBP1L1 TSPAN13 EPS8 MAP2 FLI1 PKM DOP1B H3-3B ARPC1B UBA7 PHC1 PTGIS PGGHG FAM20C TMEM156 OGFOD1 LVRN VNN2 ACSL5 RAB7B CD44 C1QA OLFML1 ARV1 ANK3 R3HCC1 IFI35 CDC42EP1 LCP1 PPP1R42 ZNF496 RRP1B RGS6 CASTOR1 TRANK1 MCF2L WDFY4 OGT CUEDC1 HOPX ANXA3 BCAS1 RAPGEF3 PLXNC1 RIPK3 FHL3 LAMB3 DMPK CXCL12 SOX18 CEP85L PRDM5 EVA1B INO80C CD9 HTRA3 MXRA8 RIPOR2 ADORA2B HACD1 BCL2 ATAD5 TEX30 HIVEP3 ST6GALNAC2 ADAMTS4 RIN2 NRK SYT7 P2RX5 IDH3G TIMP2 FAR2 CMYA5 JMJD6 NAIF1 VAV1 PLAC9 LPCAT2 GRK5 DAPK3 SLAMF7 KLB DPYSL3 NAPA NR2C2AP CLIC2 TYW1 TNFAIP8 RAB12 ESAM DOCK2 ARRB1 CORO7 ECI2 TEAD1 RPF1 APOA1 ST6GALNAC4 CADPS2 ARHGAP30 NUDT22 SLCO2B1 DNM1 MRPL9 IDO1 PDLIM4 SPRYD3 CCSER1 PFKFB3 PFDN5 IL1R1 BTBD6 TMEM11 PEAK1 POSTN ADGRL1 CTTN MAP4K4 GCNT4 TIMP3 LIPE COLEC12 SRGAP2 IGFBP6 S1PR1 UCP2 SPATA20 POLR1G TMEM132A PPP1R3B AUP1 TSPYL2 COL1A1 ARHGAP4 OSBPL1A MT-ND5 LGALS9 LPIN1 MTSS1 MMP2 NCKAP1L PLCG1 VEGFA PXN PRSS23 DPYSL2 PTGES MOB3A GRIPAP1 CCDC9B CDC25B CLECL1 OCIAD2 ACOT4 BICC1 TBL2 ASAP2 PHF24 ADCY4 FGL1 RAB3IL1 KCNK6 HDAC6 CMAS SMIM10 ADCY7 CAPN2 BCL2L11 ILK EGFLAM RASGRF2 RAD9A CRYBG3 VWA1 FAS BASP1 SERTAD1 SAXO6 S100A10 ASPA UBL5 TNXB ZNF687 DUSP10 SDR39U1 RHOJ PPP1R9B ZNF280B REXO5 TRPV2 VSIG10L SAMD12 SLC35A4 GGTA1 UBE2A AGER CCL14 ATN1 SLC6A9 PTGDS LRRFIP1 HSPB8 CKB PCBP1 NOX4 ARL11 PHLDB1 RCN1 IGFBP7 DOCK9 HCK SLC8A1 ACTA2 WAS IL16 BLNK LSMEM1 AP1S1 POLD1 MYL9 TP53INP1 VMP1 TRAPPC1 CFAP298 CPTP ATRNL1 ADAMTSL4 CD84 ARAP3 FHOD1 QPCTL SUGP1 MAN1A1 AMMECR1 TNFSF13 AK6 TOP3B ING5 RPL3 TRMT44 PID1 CFD PTPRC PTPRE CDAN1 ANTXR2 SIK2 CYTH4 ISOC1 PLEKHG1 SIGLEC1 HSPA12B ENOSF1 TCIM ADAMTS1 TPRKB RFXAP NUDC HGSNAT C5AR1 UFD1 EGLN2 UXT PALM RASSF5 TMEM236 GNA15 CD83 RGS19 ATP8B2 TGFBR2 IFIH1 WDR59 BCL3 PARVB NISCH CYBB NSA2 STK17B TES RALGPS2 CCDC136 TGFB1 MUL1 MIA TIPE2 ARFGAP1 HDAC1 GNAI2 CST6 PPP1R3C SGK1 F3 SIPA1L1 XG PTGER3 LETM1 CCDC68 ARAP2 ZNF521 PEBP1 RASEF ZEB1 FBLN2 NXF1 PACSIN3 WEE1 ZFP2 PRKCB CCN2 CADM1 PIK3CD
Column: 40104_2025_1265_MOESM1_ESM.xlsx-AD2vAD1_AD3_DEG-Unnamed_0

Genes (1733): MCRIP1 APBB1IP ARRDC3 ZNF197 NABP2 SBF1 SPIN2A VSIG8 EIF2AK3 DGKZ EMD CCT6A KLHDC4 TIMM17B TBC1D15 POLDIP3 PAPSS2 ACOX2 CCP110 MAST2 MCM7 PROCR DTX2 REM1 DCTN2 SET HEY1 GLRX3 ZFP64 HSF4 SNX14 SLC16A11 SNX6 ARL13B HSP90B1 PPP4C DOCK8 RAMP2 ATMIN SMARCD2 SCAMP4 SAMD12 CASP8 DVL2 PET100 GOLGA7 F3 DIMT1 LAMTOR4 APRT IRGQ TRPC4AP RPL36 TRAM1 BCS1L EIF3A ARMC8 ABHD4 GPR155 SLC66A3 LSP1 R3HDM4 ITFG2 APPL1 FAM32A RWDD4 ZFAND2B VPS13C TWSG1 CTBP1 HECTD1 CLN8 KIAA2013 KANK2 HOXB8 ITPKC ACADM MINDY1 EPHB4 H2AZ2 ATXN2L AVPI1 SH3GLB2 LASP1 LDHA RHOBTB3 CARD10 NOL8 EEF2K CPLANE2 NR1H3 TST MFAP5 BMP1 STX4 CEP19 PRKAB1 DPH3 CIAPIN1 CYBA EIF4G1 IFFO1 RFX1 ALDH3A2 EOGT P3H3 MAP2K7 SPHK2 HSP90AA1 FBXL8 MUS81 TSKU SH2B2 HAUS7 YIF1B TMSB10 KCND1 DNM1 ATG9A ALKBH5 EDEM2 SSX2IP ARRDC2 LBP PPP1R16A ABCF2 TGFB1I1 ABHD17B SIPA1 MMP2 CSNK2B PLXND1 WDR45B TMEM97 CD302 SLC1A5 FAM76B PEG3 TRIB1 FBLN5 CDV3 IRAK4 SKIC2 NOL10 ING5 GPR180 TTF2 ACAT1 VRK1 RABEPK NRIP1 HEATR3 ATG2A NAMPT COPZ2 ATF4 ADAM17 DXO EIF5B GUK1 B4GALT2 RPS28 CTTN ANKRD49 TPCN2 SFXN3 RNF4 USP20 FLCN FDXR CEP76 BCAR1 H1-2 ITGB5 NUPR1 SYVN1 BLM ZNF687 CABIN1 EDRF1 SBDS NELFA PACSIN3 TRIM25 SIRT6 KDM1A CEP170B IBTK SLC26A2 RHBDD2 ARPC4 MAOA GTF2IRD2 HSPH1 ZFAND2A CEP97 GNAI2 DCK GSK3A ANPEP SLC25A39 ZNF226 CD83 EFEMP2 MXRA8 DYNC1LI1 ESYT1 C1R TRMT61A KNOP1 PSTPIP2 DNAJB9 GTF3C5 RBMS2 UCK1 FKBP4 CDK3 PI16 MPP1 SERPINB6 MTERF2 MIER2 PPIL3 UBALD1 DCUN1D5 WDR5 MDM4 SRI PYCR2 CDKAL1 LGALSL POFUT2 PLD2 NDOR1 ETV3 PRPF40A ARID5B PCDH1 MRPL21 CCS NSUN5 ZFTRAF1 MRPL9 SMC2 SLC12A7 PHF11 ELP2 XTBD1 HAUS6 PIGQ ASRGL1 SLC33A1 TIPIN NELFB CS IMPDH2 VPS16 UBE2Q2 METTL1 ARID1A SAMSN1 TOPORS SLC35B1 KLF7 IER3 TOMM7 MARVELD2 TBC1D10A RARS1 NDRG2 ZFP2 PML PRKACA ADSS2 MAPK11 PRKCSH TCEA1 KRI1 LZIC RPP38 PIAS4 SPOP ZNRF1 PTOV1 ZDHHC1 SP110 NADSYN1 CCDC174 MTCH2 TMEM236 TRAPPC1 NDUFS1 EID2 ZNF354C SELENOO CDKN1C ANP32A TMUB1 DNAJC1 TNFRSF10D CLPX FAM117A AP5Z1 RRAS SMPD2 RBM43 SLC38A2 CD46 FUBP1 EML3 IGF2 REEP5 ANXA2 TGDS IFI35 APBA3 RPS17 HM13 SLC29A2 ADRB2 ACD SPNS1 BCL7B STARD3 ACSL4 MGST2 RHOT2 COG3 CC2D1A MYL12A PRDM5 CITED2 WDR59 AK2 MRPL27 RAB34 TTPA PEPD ANTKMT SLC12A4 GTPBP4 TLE5 RGP1 HOXD4 TOP3B ULK1 KLHL20 DPYSL3 STARD7 RAD51D DAGLB NOC2L TRIR EMILIN2 TTC5 ACTR1B RHOQ NCAPH2 FCSK GMPPA CREBL2 CENPB OCIAD2 KIF5B THY1 FSTL3 DHX30 LYPLA2 CYB5R3 ESD KLHL13 ISY1 CYB5R5 PFKL ERF TSEN54 WASF3 LRWD1 ZMAT3 ANGEL2 TEK TMEM167B TPI1 ADAMTS4 TRIOBP RPL32 NR1D1 ATP6V0B CCDC107 SMYD5 PRPS1 AUTS2 EIF2AK1 NPEPPS ARL14EP COMMD9 H1-4 ARID3A TNIK SNAPC1 ZHX1 TSEN2 AURKC BCKDK ZNF385A PPIL4 TRMT44 MFAP2 WBP2 SRSF7 NDUFAB1 AP1S1 NSD2 WBP4 RALBP1 NPC1 SCARF2 OGN MARS1 VASP ZC3H12A SLC9A1 HDGF FYB2 CCDC93 NT5C DNAJC28 SLC12A9 GPR108 TRAPPC10 PGS1 HAS2 HIF3A YLPM1 ABCE1 RNF144B WWP1 CPTP NFE2L1 B3GNT9 PDHB AGGF1 PREB IMP4 RPS12 UBXN1 GLYAT TSPO TPD52L2 PPP4R3A ADGB SVEP1 PES1 ASGR1 NAE1 ELP5 CCNK URM1 ZNF696 LETMD1 SERTAD1 EIF3I DENND1C RNF34 MALT1 OLFML2B SOCS4 RPS6KB2 EIF2B2 WEE1 PMP22 CCDC112 KLHDC8B CCNL1 SLC22A5 FIZ1 DDX47 YJU2 SBNO2 EPN1 UBD PSMB4 CHMP5 MLYCD TRAPPC2L RNF123 SPAG1 SLC43A1 AHCYL1 RASL12 NEXN COMMD7 CBY1 LARP1 GTF2H2 ZGPAT ITGA3 AMD1 DENND2A NAT9 BABAM1 CDC123 SLC68A1 SF3B4 CDC5L IL27RA FGR LEMD2 ERRFI1 RENBP FCGR2A NT5C3A ZFP36 SCAMP2 TMEM120A MT-CO1 HSPA1A ADNP RBP4 BRD1 PCNA HERC5 YWHAB NAT1 POLR1B TNIP1 MST1R NOAZFP CDK2 UAP1 LAT2 CPSF3 ADPRS HIVEP3 HES1 MLST8 VPS26C BUD23 QTRT1 BACH1 ZNF41 KCTD6 MCM6 RPL4 DOHH CEP295 LRRC45 MBD3 RBM19 NDUFV1 RANGAP1 SACK1H KDELR1 CLEC3B DNAJC17 RAB3IL1 UNC93B1 SNAPC4 BCL2 VASH1 PABPC1 LMF2 PMF1 TCAIM EIF4A1 THAP3 TEPSIN GNB3 SELENON KIFC3 DBNL PPP6R1 SACM1L MED16 TCIRG1 TRPM7 PPP1R9B VPS37B FBLIM1 APH1A GCC2 PLA2G7 BRMS1L AIFM2 ASMTL SLC35F6 PMPCA CALCOCO2 GPATCH11 ALDH4A1 CD163 VPS9D1 FBXO44 SF3B2 CCDC9B CD99 SLC60A1 RAB20 GEMIN5 NFKBID PRELID1 GSAP PROSER2 IP6K1 CWC15 CDK11B BRPF3 UAP1L1 NOSTRIN GPAT4 USP53 EMSY WHAMM MT-CO3 NFS1 EGLN2 CLCF1 LPCAT4 UQCRC1 SARS2 LIN7C ATPAF2 COPB2 TM7SF2 CNN2 TRIB2 MTX1 MX1 NELFCD ANGPTL4 P3H1 MORF4L1 CHERP TGIF1 SOCS2 BCL2L12 SSRP1 ZNF281 POLK RNF41 ALDH18A1 CFAP36 TFRC SCD PTP4A2 ATAD3A FRA10AC1 FLOT2 CP SPICE1 SOX4 FAM114A1 IPO13 CEP290 SMO WRNIP1 S100A13 LZTS3 ZBED8 MEIS3 ATP6V1A HOXA5 RANBP6 SSB EIF4A2 FXR1 PCTP C1S PPM1G ACAA1 ZBED5 SLC35A4 PFKFB3 ELMOD2 MIDN KIFC2 GNA11 ADCK5 TMEM268 ADPGK ERGIC3 RELL1 CEBPZ ABCC3 SRPRA SMN2 RBM12 LTBR HIF1A SKIL KIF27 SUMO2 VPS11 GALNT15 MT-ND3 AK1 TULP3 UQCR11 PLPP3 HMGXB3 DDX56 EFNA2 PSMC4 CUEDC2 NT5DC2 PGM2 MTFP1 YIPF5 RNPEP SMC6 RASSF1 MPND NCAPD2 CACNB3 PPM1D IAH1 DDX23 TENM3 ATP13A1 TMEM214 ATIC ARF4 BCL2L2 HNRNPUL1 CIBAR1 ABT1 ZKSCAN5 SESN2 SIRT2 IGFBP6 SPRYD3 RARA GLE1 POLD1 ADAMTS10 SH2D3C DMAP1 EHD1 BFAR TMEM258 DHRS4 ATP8B2 PSMD7 RNF220 SERPINB8 PGAM5 HS1BP3 TMEM50A PARN POLL NAGLU SLC39A6 DDX24 CSRP1 PRKRA NDE1 ARPC3 ADAM8 PTPRCAP PTP4A1 UCKL1 VPS33B NUP58 TRNAU1AP CTSA ST6GALNAC4 LUM SYAP1 RPUSD4 DDX52 HTRA3 CAMTA2 ORC6 RNF166 METTL22 CIC WIPI2 EPHA2 MYC GCSH BIRC2 RRP12 PIAS2 THAP12 SIRT4 YWHAE NARS1 MAN1A2 CHD1L EAPP BAG2 OTUB1 GFPT2 ATP1A1 ILKAP RIPOR2 SLC38A10 SCARA5 SEC16A ALG1 SLC38A7 WDR44 SMARCA5 FBXO22 FAM50A ANKZF1 KCTD5 PHLDB3 SLC25A33 VMAC SUDS3 MT-CO2 VCPKMT MT2A TNIP2 HAGHL HMGCR FTSJ3 PAXX ZNF655 ACADVL CTSH FKBP5 ASB6 KHSRP LZTR1 GOLPH3L IDO1 DEDD2 KHDC4 BAG6 RTCB QDPR ZNF133 TRAF4 ZNF614 MSL3 EIF3E YJEFN3 XG PLK2 DENND4A ITM2C MFGE8 AZIN1 OPRL1 NKRF SENP2 AP1M1 MTFR1L GFUS EED HGH1 MXD4 MUSTN1 FDPS ABHD14A GPKOW MRGBP ABCB6 HEBP2 SELENOP KLB IRAK1 TTC4 ZNF283 FAABTP RCN3 THOC1 CNPY2 EZR TIMM22 SDCBP ISYNA1 POLR1A STK17B RPS27L SSNA1 STIM2 HNRNPF EIF4EBP1 YIF1A CCDC18 IMPA2 UROD TMEM259 RBMX2 SARAF GTF2H4 PXDC1 MT-ATP8 UBXN4 PTCH1 MAP4K2 CIB1 SLC35E3 GID4 CNOT3 DCN SNRNP48 G6PC3 SOX18 SLC52A2 IP6K2 ZCCHC4 NUP93 UCP2 CTSK CTC1 BLOC1S1 TAF9 PTPN9 WDR81 ASGR2 PDSS1 ZNF526 H1-10 IGFBP5 JAZF1 CAPN1 LZTS2 PFN1 PLEKHG2 PIK3C2B CDKN2D MEX3B PFKFB4 FAM161A RPS6KB1 ANAPC2 PFKP NCKAP5L NOP14 FLAD1 DDX41 ACP6 HMG20B HINFP PLCD1 ERLEC1 CSPP1 FEM1C LCAT PTCD2 HMGXB4 ZNF414 RRP1 TOM1 STK38 BCKDHA PLEKHO1 PPOX MED29 TTC12 HDHD5 DPH7 TCF3 LACC1 ASL JAM3 KLF9 SLC25A23 SLC41A2 PRMT5 PANK4 CADM1 ABCB8 BAZ2A GDPD3 NDUFS2 GSTK1 PWP1 CETN3 DNAJC7 PCF11 PTGS1 DCAF15 IRF1 BNIP3L FBXL5 ARL6IP5 ASB14 SESN1 DEK STRADA RSAD1 ZFPM1 AP4B1 CISH ZBTB7B ENO3 INPP1 C4A EPS8L2 ZNF513 XPA PRG4 GNPDA2 PIBF1 UBN1 NNT PIH1D1 SSR3 DNLZ ACO1 PLA2G12A MT-ND1 WDR24 METTL2A TRIM45 DGKD CUX1 SNRNP200 EIF4EBP3 NOP53 POP4 CMYA5 CORO7 S100A9 KLHDC3 CCND1 FURIN ZNF8 RPS24 RNF135 RASSF4 NTAN1 GLYR1 ERCC1 PBRM1 GALK1 DUSP7 NUMBL CD2BP2 CHD1 MARVELD1 TMOD1 DNAJB11 ACSS1 RASL11B ENPP1 RPL22L1 LZTFL1 SP140L VEGFB SHISA4 FKBP11 PIGH S1PR2 SELENOS ATG4B CCL24 LIN37 EZH1 ZBTB7A MECR TMEM39A PATL1 TMED1 NTNG2 CDC42EP4 NECAP2 DDX20 ZNF500 UBE2Q1 TREX1 TMEM9B EXTL2 CSK UBXN6 NDUFS8 ARHGDIA NVL ZFYVE21 CDC42EP1 HSPA8 CDC42 HDAC5 MOCS1 MAN2C1 TMEM109 TSSC4 PFDN5 CHID1 MAK16 LMBRD1 XRN2 PKIA BOK SORBS3 TRAF3IP2 PPME1 ADGRE5 CYB5B COIL COLGALT1 CLASRP BLOC1S2 MSH3 ZBTB18 MFF APOD DTX3L ARFGAP2 CDK16 EGR1 PTAFR SCRN2 CPSF1 GSR WBP11 ATP5ME MYL9 UTP3 CHTF8 PEDS1 TRAPPC5 CDKN1B TMED9 TRPV2 GBA1 SAP25 CFH EPRS1 PARP6 TMEM170A KLF10 MAP3K6 ZNF419 SLC27A1 MOCOS TAF6 SLC25A26 TSC22D1 SRD5A3 APBB3 HOOK3 CIZ1 PLPP5 ABHD14B SAP30BP STK26 TPRG1L CENPM ATAD5 PMEPA1 LMAN1 SNRPA DNPEP RPL38 UBE2T PPM1F CRIP1 VPS36 PPP3CB ARPIN CAMSAP1 EDC4 PGAP3 MRE11 ARMCX3 GK5 ZDBF2 COPG1 KPNA1 RABGGTB TMEM132A ABCA6 ACADL EFR3A OCRL ARRDC4 ULK3 CAMTA1 SCAMP3 ERGIC1 TBC1D13 ILK MVB12A RHBDD3 NBEA PSMD12 C5AR1 PLCB2 PLBD2 DCUN1D2 STXBP2 ZNF484 CTF1 CDC42EP2 SRP54 YWHAH CYP27A1 BBS2 ATP5F1D CCDC78 PSMD2 TAF11 NQO2 CAPNS1 HYOU1 CSNK1A1 DIS3 RPLP1 FGD1 CAPN10 SLC37A2 FBLN1 ALKBH6 ZNF25 SLC31A1 MPPE1 SH3GL1 ASB11 TGS1 RTF1 VAV1 MCOLN1 SLC66A1 SEPTIN10 RNFT1 MAT2B GCDH DNAJB2 GRINA SLC6A2 KRR1 FNDC3A CPXM1 ECSCR IL16 RUVBL2 DEDD GAS6 AGO4 GATD1 RPS11 CRKL PDXDC1 PSMB8 APOE ATP13A2 CLCN7 GDI1 RSPO3 SLC4A3 MAPK1IP1L ZNF593 FBXO30 ARID4A SGSM3 BRPF1 KCNB2 ME2 SLC25A6 DCAF17 ABCF3 SLC39A7 H2AC6 IRAK2 DRG2 RIC8A CHMP6 KHK COX19 CD5L ZNF579 ELL2 ABCB10 NKG7 SEMA4A MZF1 XAB2 RIF1 MAFG MTPAP DDIT4 NUF2 PPDPF CBX1 RNPS1 LTBP3 PTGES NOC3L SCO2 NCBP3 RPUSD1 EEF1AKMT3 PLK1 FERMT2 ATP6V0D1 SWT1 TUBB6 XRCC3 SPSB3 SLC29A1 TRIM33 CEBPD MKNK1 MRC1 ERAL1 MARF1 EIF3L EEIG2 SMNDC1 GFOD2 CLIC2 MYO1C PCDH7 AARS1 COA8 H2AC20 RBM17 FASTKD5 G3BP1 IRF2BP2 QPRT CEP63 GPBP1 RSRP1 CHFR RELA HADHA PHC2 EPHX1 TMEM63A ASXL1 ENY2 BBS5 RASGRP4 SPRY1 AP4M1 HELQ MT-CYB ACTG1 RBM12B ATG101 KLF11 SYNCRIP ITPK1 AP3D1 ELF2 CCNDBP1 EIF1B LDLR RNF126 PPIC PDCD2 KIAA1191 RAB11FIP2 SELENBP1 CHST2 RABAC1 ZFPL1 EVI5L ADIRF TTI1 CCDC61 RXRB ALG3 TPRN IGFBP3 OAZ2 EFNB1 OXSR1 SGF29 RTN4R ZFAND5 PUS1 DPP3 USP35 ZNF175 MIOS PTPN11 ZFP36L1 RCE1 PTK2B INO80D ATF6B BCCIP DYNLL2 ZNF142 RCN1 PRKAR1A BCAP31 NDUFS7 COL12A1 ECD CR2 MRPS2 TOP1 DDX55 ZNF286A TUBA1A TUBB4B UGDH THBS3 DENND6B ARFGAP1 KAT14 WAPL ETHE1 ZNF391 CST3 TMEM218 PLOD2 PPP2R1A USP1 METTL23 SDHAF1 GPR137 LRRN4CL NDUFA10 SACS TMEM222 WDR91 MPLKIP MYO1F ZNF471 TIPE1 CPNE9 GNL3L ERBB2 LVRN FAM20C SF3A2 CDK2AP1 PODN RARG STX5 BRMS1 UBE2Z RNH1 SRA1 SLC43A2 CACFD1 CNTFR TOLLIP SURF4 SMTN JUP SYBU SUN2 NUDT5 INO80C MGRN1 OSBPL1A IVNS1ABP RB1CC1 UBAP2 PRKD2 ZC3H15 LPIN2 MATK ZNF212 KLHL17 IFNAR1 GADD45G KEAP1 ALG8 MED25 ZNF568 SPRING1 NEU3 PSEN2 ADAM20 WRAP73 TRAPPC11 TF NXPE3 FLT3LG SLC25A29 UBE2L6 ZNF574 STT3A LLGL1 KIF3A TOR3A PMM2 COQ9 SNRPA1 ARFIP2 C1QB FKBP8 ZNF606 RAB24 KCNMB1 RWDD3 ASPSCR1 DMPK CHSY1 ARHGEF17 CCSAP SRPX2 RETREG2 DVL1 YPEL3 TRIM28 TMEM184B RBM23 TPRA1 REXO4 SLC37A3 FBXW8 PACSIN2 NPHP1 ALDH3B1 FAF2 NOP58 CLUH EIF1 SLC35A5 PINX1 MT-ATP6 UQCC5 EXOC8 CD34 DZIP1L NDRG1 LRP10 CRTC2 CD55 NDUFAF8 SMAP1 ACSL5 GRK4 FAM234B METTL16 LRRC47 ZHX2 FIS1 ZYX IQANK1 SDF2 SECISBP2 SYCP2 TOMM34 DYNLRB1 NFATC4 ESF1 MRPL1 MVK R3HCC1L BRD9 BLNK ABL1 CREB3L1 DUSP1 ARMC10 SPSB2 MVD PSTPIP1 TSR3 ZNF524 SCYL1 DERL2 ATG4D GCAT CAPZA2 HSPD1 RALGPS2 BRAT1 AKNA PDK3 USP5 DDX27 VPS72 SMARCB1 ZNF408 MPV17L2 PELO DCAF11 TMSB4X GRAP MTCH1 RNPEPL1 TERF1 THAP11 SBNO1 PPAN HSPBAP1 SERTAD3 ADAMTS5 TELO2 PAM UBE2M GTPBP3 FLYWCH2 RPLP2 LONP1 RIOK1 ERAS H3-3B ATP5F1B TRIM47 CNPY4 AGPAT1 WDR13 TMUB2 USP45 TM2D2 GPR183 CEP135 GABARAP AKAP4 PPP1R15B MEN1 PUF60 SLC35H1 EIF2B4 PLXNA3 MIA ZNF22 CBX6 AKT1S1 GDI2 RFX5 TTLL12 NAA10 NT5C3B IRF9 CD81 ZMYND15 STEAP3 CD248 BRD8 GRB10 SEC61A1 UTP20 AKR1C4 NPEPL1 ADAMTSL5 ATXN7L3 PINK1 NDUFA1 PLXNB2 CEP70 GTF3C3 USP18 CCSER2 TEX264 CCM2 CSF1 SEC24A NECAP1 NPDC1 CCAR2 SHTN1 CLN3 BAZ1A SMPD1 ZNF653 TMBIM1 GNL2 MOB2 MCAT SLC25A22 ARF5 CAD MICU1 NUB1 P2RX4 ZNF706 RAD18 PPP1CA ILF2 TSNARE1 SEC62 EDN1 MUL1 RNASET2 RTN4 GPX3 TMEM106A GFER DHX29 LRRC1 ZGRF1 GMEB2 VCAN TMEM67 NCAPG2 DDX39A SLC71A1 SPOCK2 TMEM225B BLOC1S6 CYP26B1 CLPP RIPK3 OPLAH CARD6 KIF1C ZDHHC7 PTDSS2 UBE2C JUND USP16 SF3B3 GAS2L1 ZNF784 RBCK1 GMIP LACTB2 PFDN1 TRAF7 CYTH4 DAPK3 NTAQ1 DLST UNC45A FAM234A TMEM192 NDUFB7 HAX1 MPDU1 THOP1 USF1 PACC1 JMJD7 PPP1R3B CTDP1 SHARPIN RDX PNP MRPL52 GGNBP2 MEDAG TANGO2 MAF1 POMGNT1 PTMS DDX10
Column: 40104_2025_1265_MOESM1_ESM.xlsx-AD_SAT_SCKvNK_DEG-Unnamed_0

Genes (814): KHK HINT2 CHST3 FKBP1A OFD1 PRG4 PRPF40B CTSZ THUMPD1 DOHH USP5 AMT AQP1 STXBP2 TBC1D10B RHBDF1 PRPF18 SPTY2D1 ABCB6 SELENOK NSUN5 ZNF653 SCD PRSS23 MIIP GSDMD BOLA3 SNAPC5 FOLR2 PDXK RIOK1 SLC17A9 S100A12 CEP68 ALDH4A1 CDC42EP5 COLGALT1 PACRGL MAN2A2 ISG15 DZIP3 HYLS1 CCDC34 FCSK ZSWIM7 MVP DCTN3 POLA2 ZNF283 SLC10A7 KCTD14 STRIP1 SEC61A1 BIRC2 E4F1 ZNF345 TGFB1I1 CD320 HPS1 BSCL2 PLXDC1 APOD XPNPEP1 DOK2 ERCC4 SLC12A4 PRDM10 ETFA ZNF410 LGALSL HMGB2 WHAMM PLAU DEPDC5 AMZ2 L3HYPDH MIF ZNF524 POLR1G CYP51A1 MIB2 ENKUR EIF3F ADAMTS10 ACSF2 FGL2 HFE CCDC22 ALDH3A2 NDUFA7 ZDBF2 DONSON SP110 PPP1R11 ANKS3 SEPHS1 CALML4 PLAG1 LRRC59 ABHD17A STARD7 PDE7B ODF2L AKT1S1 PSMG4 VAMP1 PRPF31 ARMC6 CMBL ATP13A1 LGALS4 FAM114A2 NUMBL ELK1 MISP3 FHOD1 UQCR10 DDT LMF2 SFI1 HIGD2A ALG12 NMT1 CHID1 FSTL3 ADHFE1 SERTAD1 CHD2 USP1 NCKAP5L VCPIP1 TRIM41 ZFP28 SIRT6 MBD3 RAB5IF JAGN1 MCUR1 CRYL1 PGRMC1 KCTD2 GADD45B TIMM13 EIF3M XAB2 DNAJC4 TRAPPC6B PDGFRL PLK1 RNF6 GOLT1B NUDC IDO1 ZNF18 HOXB8 EBNA1BP2 PGGHG PTGS1 ECI1 ZDHHC1 WDR13 TMEM100 PPAN PRKCSH AP3D1 TRPM4 MPC2 CNPY3 NAGPA TXNDC5 ZNF500 SLC35F6 SNX6 GADD45GIP1 WDR83 RGL2 CMPK1 RNASEH1 SMO TOMM40L API5 POLD1 EGLN2 ACADVL ING5 GFUS PTPRF TRAFD1 SEPTIN5 GRAMD1C CHKA TRMU PHF8 ANAPC2 NCBP2 ARFGAP1 TM7SF2 POLD2 PHB2 B3GNT9 GMEB2 TMEM222 TIPE2 SERTAD3 MXD1 TEX10 PRDX5 ADCY5 AP1G2 SPP1 AP5M1 TNK2 PON3 ZNF579 CCNG2 PMF1 MSS51 DPY19L4 SEC16A ITPK1 RFK CIZ1 APRT IBA57 SCOC MAPT ARFGAP2 THBS3 DUSP7 ATP11B FDX2 ANKRD49 EVA1B SPG21 RNFT2 PARP2 MRPS33 DYNLRB1 INPP5D PTPMT1 ERO1B RNF25 TFDP1 APEH IDH3B NPRL2 HARS1 FIZ1 TUFM ZKSCAN5 FTSJ3 DCP1B FAM110D ZNF358 MRPL37 KAT14 PLXNB2 CDC26 BCS1L PHAX LEMD2 POLR2G NDUFV1 NDUFAF8 OCEL1 WRAP73 DOCK2 LOX SLC29A3 BRMS1 ANKRD13D TMEM107 B4GALT2 RNPEPL1 ASF1A LPAR6 PPP1R9B PPP1R3E TRNAU1AP NEK4 GSS ACVRL1 EHMT2 HERC5 PEF1 PSMC5 CFH KRT10 MATK FKBP8 SIVA1 CCDC167 MDK FBLN2 CEP170B B9D1 HDLBP RNF123 FUOM EIF5A UXT NUDT16L1 ACSL6 PPT1 HLX GLRX3 ANAPC15 TRAF7 GLRX2 RPS14 SLC25A35 PRMT2 SLX1A ZDHHC8 CALM3 ZNF639 TUBB PODN TTC7A ZNHIT1 ISG20L2 EIF3I UQCRC1 PPP1R15A STRAP PIK3R3 SACK1H RBM10 LSM11 ARFRP1 S100A14 SGSH SDHA ALPK3 SBNO2 VEGFB TXNDC16 LSM3 MRTO4 ZNF202 TRIM8 UCK1 OPRL1 STK25 SLC35A4 IKBKG SOX18 APPL2 TLCD5 P2RX5 CCM2 FAM234A JDP2 COPG1 DDIT3 HYAL2 FASTKD4 NOP53 SPAG7 KARS1 SHISA4 QTRT1 BID GNAL PRXL2B AP4E1 P3H3 ESD POGLUT2 PEX11B ENKD1 THAP7 IQANK1 ZNF614 WBP11 NDUFC1 SLC19A1 SLC2A4 THAP3 G3BP1 LYSMD3 CCDC85C PMPCA HRAS FEM1B FKBPL WDR89 UBXN11 FAP RIC3 ZNF470 TCFL5 CCN2 PRADC1 RHOG TMEM167B ZFTRAF1 FXYD5 GMNN ALKBH7 ST6GALNAC6 HEATR6 SEPTIN6 TUBB4B ZNF511 ITGA10 AUP1 PCK2 TCF3 TPRG1L ZNF567 NET1 ARRDC1 UFD1 RHOC NAA10 HGH1 ZGPAT TMF1 VPS52 KMT5A ERF MPG DNAJB11 CLTB HMBS BANF1 PTGES DERL2 PLEKHG1 ALYREF POLR2H RTEL1 ZAP70 PRPF4 TPI1 ZNF839 MAP3K4 CHCHD4 KIF1C COL8A1 SLC66A3 CDK2AP2 PSTPIP1 RARA UCKL1 UBN1 ZBED8 RAI14 BBLN LYSMD4 INTU ACP1 FAAP24 CCDC97 SMG9 RAD9A MRGBP UBL4A P4HTM YY1 PPP1R16A ADCK2 MACROH2A2 NR1H3 SNU13 HMMR GTF2H4 GRINA UBA7 RBPMS2 OGFOD1 DNAJB9 ABHD16A KCTD11 CDC42EP1 PTCD3 CUTA MAN2C1 NOAZFP RABGGTA LRRC45 SETD1A ATP8B2 ABCF3 GRK2 SLC25A4 TRIB1 DUSP15 TOMM6 TMEM259 ALKBH6 BIVM HSPA4 SUGP1 ARL2 LMF1 C1QBP PLCD1 NOL12 KBTBD3 CNN3 RASSF5 LDHA NUP43 ZNF311 VPS16 NRK PLCB2 EIF3G ITFG2 SNX25 PSMC3 ZFAND2B DENND6B PORCN TAF10 MDFI CNN2 NAA60 MLST8 STARD3 LSM6 TIMM50 CRYAB STK26 LAMTOR3 LZTS1 LAMTOR4 UST ZPR1 MUSTN1 SLC29A2 FYTTD1 ZFP37 INTS1 PEX19 DUSP23 AKAP10 AMPD2 ERCC2 ZNF484 IMPDH1 NXPE3 TRMT1L MMACHC NCAPH2 DGCR6L MEA1 HECTD3 A2M SLC4A3 UBL5 SH3BP1 SLC5A6 MYBL2 PLBD2 GEMIN6 ZFAND2A GTPBP4 PLAUR TFE3 ARHGDIA MAN2B1 MOB2 TM6SF1 USE1 NSDHL MIS18BP1 SLC26A6 CADM1 CIB2 RALY VSIG4 MRPL12 MOCOS IFT52 ZNF705A NOL3 SLC20A2 ILF2 ELOA GAK WDR97 CGRRF1 SMARCB1 LRPAP1 SYBU LONP1 VPS28 NLE1 SUMF2 MFAP4 SNX8 DUT MRPL28 MANBAL DUSP12 G6PD ZNF711 PNLDC1 BLNK POLR2F TOP3A ELOB DGCR8 NELFE TRIOBP PJA1 SIGLEC1 NQO2 VARS2 GPC1 ZCCHC10 B3GLCT GSPT2 SYNCRIP MAGOHB SCO2 NCAPD2 IFI27L2 ADGRD1 LRCH4 ZNF677 THAP4 LEP RFC5 SURF1 CCDC188 ARPC1B CD164 COMMD4 HDHD2 BEND5 TIMM44 JPT2 PURB FUNDC2 P4HA2 NOB1 PPP4C TNFAIP3 PHETA2 NAPRT PDGFRA PPRC1 OGG1 HAGH MPLKIP FKBP7 GYPC TBL3 PLXNA2 MICOS13 ALG5 DDB2 PSMB10 ALKBH5 RABL6 ETFBKMT ATP5PF SELENOO SDR39U1 NDUFB10 EVI2A HYOU1 BLCAP DHRS4 FAM228B NMRAL1 SLC75A1 CAPS C4A XAF1 HMGN1 AOC1 PDCD11 MRPL54 RASSF4 GET4 CHMP4A ALAS1 ARAF NDUFS2 CPSF1 ZNHIT2 DPH7 MRPL40 FGF1 MRPL24 ZNF526 TAF6L TTI1 RRAS MCRS1 EIF3K WDR18 URB1 MTF1 ANP32B PGAP6 NAGLU TMEM25 CLUH EMC8 FAM241B IRF5 TLR3 ADAMTS15 LTC4S BUD23 RAD23A EXOSC2 POLQ OGN EFNA2 FUNDC1 SAP30 ANP32A SEC24C SNX15 MRPS2 ADTRP PUF60 IRF9 CCNB3 ZFYVE27 RPS6KB2 SLC60A1 TMEM263 LHPP AAMDC ERGIC3 EFTUD2 TMSB4X PIGH UBE2G2 CST6 MCRIP2 UBE2S SLC35B2 TMEM41A GGNBP2 DEDD2 NRIP3 ZNF570 TRAPPC4 GPI SMCR8 PFKFB4 PYCR3 PAXX CFP CIBAR1 METTL22 RPS6KA4 SKIC2 CLCF1 ITGA2B OAZ1 TPM4 CSK MAP4K2 DNM1 CYYR1 ARSK CDK5 PEX11G PFKL DOLPP1 OLFML3 EIF2B5 SERP1 CAPNS1 GGPS1 SUPT16H CCDC124 TBC1D24 FITM1 PCNX3 IL17RE SUOX SMIM29 INO80B ZNF787 EME1 GGA2 FZR1 SLC25A38 FKBP11 HYKK EEF1D SERPINB6 MIEN1 DFFA TAMALIN LZTR1 GATA3 CCZ1 ARHGEF1 GPR153 DYNLRB2 ACAD9 ATG4B PEX3 ELP5 GNB3 HEXIM2 TAL1 PRDM1 RCE1 PSMD9 LMO2 CASP6
Column: 40104_2025_1265_MOESM1_ESM.xlsx-AD_VAT_SCKvNK_DEG-Unnamed_0

Paper: PMC12450340 (part 1 of 3)
